Paper: PMC9214050 (part 1 of 2)
Source: Rummagene, which extracts columns of genes from supplementary tables. Genes are given as human symbols even where the study used another organism, and not in the table's order.

Column: mmc2.xlsx-Table_S1-Table_S1_Differentially_Expressed_Genes_between_Ts21_and_Control; mmc3.xlsx-Table_S2-Table_S2_Annotation_of_Differentially_Expressed_Genes_between_Ts21_and_Control; mmc3.xlsx-Table_S2-Unnamed_6
Caption: >0.25 and an adjusted p (padj) value of <0.05, and 206 DEGs were identified (**Table S1**)  Table S1. DEGs between Ts21 and control
Genes (202): PDCD7 CAPN6 GSTO1 UCHL1 LHX2 NKAIN4 COTL1 GNG5 HES1 SH3BGRL PNPLA4 KIF5C SON NEFL GET1 SOX3 FAM89B TPGS1 SCCPDH IGDCC3 HPRT1 NEFM TMEM50B CCT3 PHGDH KIZ AMOT APOE ITSN1 DLK1 PCBP1 LAGE3 HMGN1 PHF6 RGMA SOD1 RCN2 NR2F1 HNRNPK CCN2 TUBA1A ATP5ME GLRX5 SYT1 PCBP4 STAG2 FTH1 CSTB SOHLH2 PSMG1 ATP5PO FOXB1 APLP1 CCND1 NREP CPE WSB1 ID1 NDN ATP5PF ZIC1 HMGA1 ID4 COL2A1 CFAP298 DBN1 TPPP3 TUBB TLCD3B TTC3 CKB CCT8 LDHA AKR1B1 TUBB4B TERF2IP GPM6B PTOV1 LDHB GSTA4 PLPPR3 ALDOA FSCN1 BEX1 TTYH1 H3-3B PPP1R1A HES4 LMO4 NENF MIS18A PLD3 MRPS6 PLP1 RTN3 ELF4 TAX1BP3 PKM PCSK1N NDUFV3 H1-0 DLL3 NSG1 BTG3 UPP1 MLLT11 ELAVL3 ISYNA1 CNTNAP2 RTN1 FGFBP3 MAGEH1 RSPO1 HMGB3 POU3F4 H2AZ2 SOCS2 TPI1 NKX2-8 CRMP1 YDJC SMS PRDX2 EMD INA ARPC1B GAP43 FOXG1 MARCKS NNAT CRABP2 SEPTIN11 DLX2 ZNF706 CCDC152 CRYZL1 LITAF TALDO1 CLIC1 PFN1 TCF7L2 FBLN1 TUBB2A GNG3 SEPTIN6 HCRT METRN ELAVL2 APP HSD17B10 PRMT1 UBC CXADR FOS ENO1 TUBB2B CALM2 TCIM RPS29 H1-10 PLAGL1 EMC10 SPARC CLU COL6A1 RAB34 GNG2 FJX1 RPS27L CYYR1 TRH PRTG RAC1 PEBP1 PTCH1 STMN2 BTF3 ARID5B FHL1 GPC3 HHIP TAGLN3 TMSB4X RSPO3 MAP1B PTTG1IP GSTP1 STMN3 PSMG3 NKX2-2 NTRK2 RRP1B SELENOH RPL36AL YWHAQ S1PR3 RPS27 PRR13 CXXC5 STMN4 BRI3 MUC12

Column: mmc6.xlsx-DEGs_cluster0-Unnamed_0
Caption: parameters logfc.threshold >0.25 and a padj value of <0.05, and 72 DEGs were identified (**Table S5**)  Table S5. Cluster DEGs
Genes (141): GLRX5 SH3BGRL NUDC PHF6 RCN1 BEX1 CDO1 GNAI2 YBX3 ATP5PO ZIC3 FAM89B LDHB PDCD7 EIF5 PTOV1 GDI2 DLK1 PFN1 PKM VEPH1 PNPLA4 CNTNAP2 MARCKS MYCL BRI3 FEZF2 PRMT1 RUVBL1 FSCN1 APP APLP1 HMGB3 RPS27L CRABP2 PTTG1IP MLLT11 NES CKB BTF3 PRDX4 ISYNA1 PRDX2 PSMG1 CCT8 EGR1 SOCS2 ATP5F1B TUBB2B PABPC4 PCBP4 HMGN1 CCT3 CLU COPE NKX2-8 MRPS6 HSP90AA1 SON POU3F4 FTH1 SELENOH HSD17B10 TMSB4X LGMN PRR13 HNRNPK UCHL1 NDUFV3 FOXG1 SOD1 CDCA7 ZNF706 ID4 PTP4A2 NR2F1 GAS1 HMGA1 LITAF HSPD1 ALDOA RPS27 RAC3 COL2A1 HSPA8 NPM1 CSRP2 RPS29 DHCR7 NSG1 METRN PSAP SOX3 LAGE3 H1-10 ARPC1B ECHS1 TTYH1 GSTM3 MAP1B TTC3 ALDH2 TUBA1A PUF60 GET1 CENPV GDF10 MAGEH1 GNG5 NNAT PCSK1N RAC1 BNIP3L TPGS1 CRYZL1 RPL36AL TPI1 GNG2 ATP5PF STMN3 PGD CSTB AKR1B1 FJX1 SPARC PLPPR3 CXADR FGFBP3 PHGDH SNRPG KCNQ2 YDJC STAG2 PTMS TALDO1 FOS GSTP1 RSPO3 YWHAQ PLAGL1 TUBB4B

Column: mmc6.xlsx-DEGs_cluster1-Unnamed_0
Caption: parameters logfc.threshold >0.25 and a padj value of <0.05, and 72 DEGs were identified (**Table S5**)  Table S5. Cluster DEGs
Genes (179): BEX1 PRR13 HNRNPK DBN1 GNG4 MAP1B HLA-A FJX1 PLP1 SERF2 RAC1 NKX2-1 LHX2 MPPED1 PTOV1 ABCA5 HNRNPDL CLIC1 HES4 HMGN1 PTCH1 FAM89B RPS29 GET1 MRPS6 RPN2 NUDC PRDX6 LAPTM4A RRP1B CKB ANP32B MEST NDUFA3 HCRT FEN1 HMGA1 AP1S2 FOS TMA7 PCSK1N NSL1 MACROH2A2 ALDH7A1 PSMB3 CYYR1 MAGEH1 NNAT AKR1B1 CHPT1 PCBP1 PSMC3 FGFBP3 S1PR3 GLRX5 LMO4 PEBP1 DNAJA1 CSTB GNG5 TTYH1 TUBA1A PFN1 PLAGL1 PKM PSMB5 CSRP2 RBM15B ITSN1 ENO1 TTC3 RPS28 CD151 RPL31 RTCB HMGB3 RPS27 PDCD7 PRDX2 NR2F1 PSMG1 CDK4 NKX2-8 PSMD11 PRMT1 HSD17B10 HNRNPM LITAF MAD2L2 NUCLEOLIN RCN2 CRABP2 SOD1 PLPPR3 TPGS1 PGP C8orf82 BRI3 SON MT-CYB MIS18A CFAP410 TUBB CCT3 ATP5ME GLIPR2 PSMC5 FKBP4 STMN3 GART PFKL BTF3 GPM6B PDIA6 RPL23A GNAS PABPC4 RPL21 HSPB1 NPTX2 PEG10 METRN SCRG1 CPE ATP5PO HSP90AA1 CXADR MUC12 PRDX4 SHISA2 HSPD1 POU3F4 OST4 HSP90AB1 HPRT1 ZNF706 SELENOH H1-10 RRP1 PHGDH HNRNPH3 FTH1 PSMG3 ACTB EID1 SPARC RTN3 CHAF1B PMEL TMSB4X RPL36AL SRM NSG1 LDHB FAM50A SCCPDH COL2A1 PUF60 ELF4 SOX3 PAFAH1B3 MARCKS MT-CO1 MRPL39 TMEM50B CCT8 SERBP1 GNG2 UCHL1 PHF6 LAPTM4B MT-ND2 YWHAQ ATP5PF XRCC5 PHACTR2 HSPA8 FSCN1 GSTP1

Column: mmc6.xlsx-DEGs_cluster2-Unnamed_0
Caption: parameters logfc.threshold >0.25 and a padj value of <0.05, and 72 DEGs were identified (**Table S5**)  Table S5. Cluster DEGs
Genes (121): LMO4 BEX1 RUVBL1 ATP5PF NREP GNG5 TUBB4B PKM CRABP2 SNRPG MRPS6 ELF4 SOD1 POU3F4 COX7C MEIS3 TTYH1 CCT8 PHF6 RBM15B LDHB FEZF1 PTOV1 PPP1R1A PLAGL1 TUBB2B KRT8 BTG3 FTH1 HMGN1 RPS21 TUBA1A BRI3 H3-3B GLRX5 GET1 PCSK1N STAG2 PRR13 SON USP16 UCHL1 ATP5PO CKB ZIC3 HMGB3 ITSN1 HPRT1 LITAF RAC1 PNPLA4 TALDO1 TUBB CKAP4 APP DLK1 FGFBP3 TMSB4X RCN2 RSPO3 PHGDH CPE NNAT FEZF2 H1-10 CXADR COX7A2 COL2A1 ENO1 GYPC FJX1 GAS1 RSPO1 ISYNA1 HES1 PLPPR3 RTN3 LAGE3 FOS RPS29 NKX2-8 HSP90AB1 METRN SOX3 PTTG1IP VIM GSTA4 TPI1 CCND1 CLU UBC TPGS1 MAGEH1 SPARC PGP NDUFV3 CYYR1 CSTB COL6A1 APOE PRTG ZIC1 HLA-A NR2F1 FAM89B SELENOH ARX TTC3 RPL36AL CRYZL1 PRDX2 HSD17B10 SPINT2 PFN1 HMGA1 EMC10 GSTP1 PNMA3 CNTNAP2 ATP5ME GDF10

Column: mmc6.xlsx-DEGs_cluster3-Unnamed_0; mmc7.xlsx-Annotation-Table_S11_pathway_analysis_of_DEGs_between_trisomy_21_and_control_in_Cluster_3; mmc7.xlsx-Annotation-Unnamed_6
Caption: parameters logfc.threshold >0.25 and a padj value of <0.05, and 72 DEGs were identified (**Table S5**)  Table S5. Cluster DEGs
Genes (69): PFN1 SMYD2 ARID5B WLS S1PR3 RPL37A ATP5PO PRDX2 CCT8 TMSB4X RPS29 SOD1 TUBA1A GNG5 GNG2 TTYH1 ITGB8 RPS20 HMGB3 METRN PHGDH COL2A1 RPS28 IGDCC3 CKB FST RPL41 NKX2-2 MUC12 MAGEH1 RBMS1 NME4 FGFBP3 RPLP1 MRPS6 ZNF706 TCF7L2 CRABP2 RPS27 NNAT SON NALF2 PHF6 ELF4 PTOV1 ZNF503 BTF3 HCRT TMA7 SERF2 SOX4 SMS NKX2-8 ZNF320 PIP4K2A PTTG1IP HMGN1 FOXB1 FOXG1 ATP5PF RPS21 PLAGL1 GPC3 POU3F4 TTC3 FTH1 PDCD7 HHIP ATP5F1E

Column: mmc6.xlsx-DEGs_cluster4-Unnamed_0
Caption: parameters logfc.threshold >0.25 and a padj value of <0.05, and 72 DEGs were identified (**Table S5**)  Table S5. Cluster DEGs
Genes (81): FAM89B CRABP2 SOD1 MAGEH1 TLE4 UQCRFS1 GET1 RPS4X TTC3 LMO4 UCHL1 GSTP1 HTR1D BEX1 TUBB2B FTH1 METRN MRPS6 TMSB4X HMGN1 TPI1 PCBP4 CSTB TUBA1A WNT7B PLAGL1 PTCH1 RPS27 HES1 POU3F4 NKX2-8 PHF6 RPL37A ATP5PF PFKL GDF10 RAC1 TTYH1 HMGA1 NNAT PTOV1 HPRT1 FGFBP3 JAM2 BTF3 PCBP1 ALDOA H1-10 RPS17 CXXC5 PLPPR3 EMC10 RPS28 HMGB3 PTTG1IP PNPLA4 UBL5 ZIC1 MIS18A PEBP1 NR2E1 MAD2L2 BRI3 RPS29 OST4 COTL1 TUBB PCSK1N AKR1B1 TPGS1 PSMG1 ATP5PO PRDX2 DLK1 HES4 CXADR CKB CCT8 SON FSCN1 EGR1

Column: mmc6.xlsx-DEGs_cluster5-Unnamed_0
Caption: parameters logfc.threshold >0.25 and a padj value of <0.05, and 72 DEGs were identified (**Table S5**)  Table S5. Cluster DEGs
Genes (68): FAM89B TMSB4X GET1 TMA7 SOX3 LHX2 CXADR LITAF CCT8 POU3F4 ALDOA ID4 BRI3 FHL1 FSCN1 H1-10 FJX1 NKX2-8 PTOV1 TTYH1 CKB GLRX5 PLPPR3 GSTO1 CXXC5 SOD1 TUBB2B TPGS1 BRWD1 ATP5PF C8orf82 METRN PTCH1 TTC3 FTH1 TUBA1A NNAT CSTB SON RAC1 PSMG3 XIAP HTR1D HMGN1 BEX1 PHF6 HSP90AB1 GNG2 LDHB STMN3 HMGB3 PLAGL1 MRPS6 ATP5PO FOS TUBB C19orf81 GNG5 MEIS3 CLU PCSK1N CRABP2 PTTG1IP PRDX2 PFN1 IGDCC3 FGFBP3 MAGEH1

Column: mmc6.xlsx-DEGs_cluster6-Unnamed_0
Caption: parameters logfc.threshold >0.25 and a padj value of <0.05, and 72 DEGs were identified (**Table S5**)  Table S5. Cluster DEGs
Genes (58): CXADR PLPPR3 H1-10 BTF3 CXXC5 ID1 TUBB2A NDUFV3 PCSK1N TTYH1 PPP1R1A NSG1 SPARC PLEKHH3 RPS27 BRI3 MAGEH1 TTC3 CLU CKB MARCKS ATP5PO TUBB4B RPS4X RPS28 RPL21 NNAT SOD1 APP PSMG1 NKX2-8 HES4 METRN CRABP2 GNG5 NREP ATP5PF SCCPDH CCT8 TPGS1 PHF6 FAM89B HMGB3 POU3F4 RPL27A RPLP1 RPL15 RPL37 HMGN1 PTOV1 FTH1 TUBA1A HMGA1 PRDX2 PDIA6 RPL34 TMSB4X CSTB

Column: mmc6.xlsx-DEGs_cluster7-Unnamed_0
Caption: parameters logfc.threshold >0.25 and a padj value of <0.05, and 72 DEGs were identified (**Table S5**)  Table S5. Cluster DEGs
Genes (51): PHF6 RPS27 MT-ATP6 SERF2 FGFBP3 BRI3 PFN1 UBL5 GPM6B TTC3 TMA7 NDUFV3 METRN TCIM POU3F4 NPTX2 LITAF FSCN1 CKB NNAT PCSK1N SHISA2 BEX1 DLX1 MAGEH1 RPL31 ATP5PO PCBP1 CCT8 H1-10 FAM89B RPL27A RPS20 NKX2-8 FOS ELF4 MEST PLPPR3 SYT1 LHX2 TPGS1 DNER RTN3 SOD1 EMD TMSB4X PEBP1 MUC12 PABPC1 HCRT ATP5MC2

Column: mmc6.xlsx-DEGs_cluster8-Unnamed_0
Caption: parameters logfc.threshold >0.25 and a padj value of <0.05, and 72 DEGs were identified (**Table S5**)  Table S5. Cluster DEGs
Genes (31): ATP5PO CCT8 PLPPR3 KLHL35 APP CXADR FAM89B HSP90AA1 SON PTOV1 CRABP2 METRN TTC3 MAGEH1 GET1 PSMD8 COX7C BRI3 SOD1 TPGS1 NNAT USP11 C15orf61 ARRDC3 TUBB2B ATP5PF MRPS6 PCSK1N GPC2 DLL3 POU3F4

Column: mmc6.xlsx-DEGs_cluster9-Unnamed_0
Caption: parameters logfc.threshold >0.25 and a padj value of <0.05, and 72 DEGs were identified (**Table S5**)  Table S5. Cluster DEGs
Genes (44): ID2 RPS23 MAGEH1 RPS21 BRI3 RPS28 ZNF428 FGFBP3 RPL23A TMSB4X MYL6 HMGB3 TUBA1A RPLP1 HMGA1 ANXA2 BARHL2 PTOV1 RPL41 CNTNAP2 FHL1 CLU PLAGL1 PRDX2 CST3 PRTG PKM TMSB10 PCSK1N GSTP1 ATP5ME RPL37A SPARC SOD1 NNAT NPC2 PLPPR3 ATP5PO RPS29 CCN2 POU3F4 APOE SNRPF METRN

Column: mmc6.xlsx-DEGs_cluster10-Unnamed_0
Caption: parameters logfc.threshold >0.25 and a padj value of <0.05, and 72 DEGs were identified (**Table S5**)  Table S5. Cluster DEGs
Genes (9): METRN HMGN1 NNAT HHIP PCSK1N FGFBP3 MAGEH1 ATP5PO GPC3

Column: mmc6.xlsx-DEGs_cluster11-Unnamed_0
Caption: parameters logfc.threshold >0.25 and a padj value of <0.05, and 72 DEGs were identified (**Table S5**)  Table S5. Cluster DEGs
Genes (16): ATP5PO METRN TCIM PCSK1N UCHL1 SOD1 RSPO3 FGFBP3 TMSB4X NNAT TPGS1 POU3F4 MAGEH1 APOE BRI3 CRABP2

Column: mmc6.xlsx-DEGs_cluster12-Unnamed_0
Caption: parameters logfc.threshold >0.25 and a padj value of <0.05, and 72 DEGs were identified (**Table S5**)  Table S5. Cluster DEGs
Genes (5): NNAT HMGB3 POU3F4 LITAF SOD1

Column: mmc5.xlsx-Markers_list-cluster_00
Caption: defined by identifying DEGs in each cluster with combined p values less than 0.05 (**Table S4**)  Table S4. Cluster markers
Genes (73): NDUFB4 MORF4L2 RAN HMGN2 NHSL1 HNRNPA2B1 PSMD10 MRPL51 SPA17 HMGB2 HSPE1 SNRPB HNRNPK NUCKS1 NUDCD2 MZT1 MRFAP1 TUBA1B OAZ1 TROAP ARL6IP1 ARPC5 MARCKS ODC1 PAX6 POMP PAIP2 PTMS NR2F2 TXNDC12 HMGB3 CTXN1 GPX4 PRR13 KIF9 SNRPC PTTG1 CCNG1 NDUFC1 SRI SDCBP GNG5 RPS19BP1 SLIRP FEZF1 MTHFD2L HNRNPR LSM5 CALM3 KRT10 PLIN3 PSMB6 HMGN3 HNRNPM CEP70 SMIM30 BANF1 PYURF BIRC5 RAD21 ERV3-1 HMGN1 CDC20 HNRNPH3 CCNB1 DYNLL1 CCN2 SEC61G HMGB1 RPL36AL H2AZ1 TMEM256 THAP2

Column: mmc5.xlsx-Markers_list-cluster_01
Caption: defined by identifying DEGs in each cluster with combined p values less than 0.05 (**Table S4**)  Table S4. Cluster markers
Genes (80): PRR13 ILDR2 DLK1 KPNA2 MXD3 QKI PLK1 HMGN2 PIF1 FOXM1 ORC6 SGO2 H2AX MKI67 RNF26 RMI2 AUTS2 KIFC1 FOXB1 CKS2 CENPF CLIC1 CKAP2 AKAP12 GMNN HMGB2 SOX2 ISG15 FST CKS1B UBE2S TOP2A S1PR3 PCLAF CDCA3 CENPA GTSE1 PDPN EMD NKX2-2 H4C3 CAPN6 C21orf58 HEY1 AMOT MIS18BP1 SOHLH2 NUSAP1 HOPX HHIP MDK FGF19 NKX2-1 MBIP SALL1 ASPM EFNA5 CNPY3 SHTN1 FBLN1 UBE2C TPX2 CENPE HES4 AURKA LITAF OLIG2 CDK1 ZWINT PSRC1 NKX2-8 RHNO1 EPHB1 PTCH1 FGFBP3 BMP7 TMEM98 MLEC PIMREG SMC4

Column: mmc5.xlsx-Markers_list-cluster_02; mmc5.xlsx-markers_cluster02-Unnamed_0
Caption: defined by identifying DEGs in each cluster with combined p values less than 0.05 (**Table S4**)  Table S4. Cluster markers
Genes (87): YBX1 ALDOA NME4 CSRP2 MYBL2 SAC3D1 OCIAD2 ORC6 ATP5MC1 PIMREG RPS27L WNT7B SUMO3 PLAGL1 ASF1B SNRNP25 NPM3 PHPT1 BTG3 SAT1 PCLAF CHAF1A SIVA1 ODC1 RHNO1 EMX2 FAM162A CENPW PRKDC GGCT FAM107A CTXN1 PTN NME1 ZWINT CDKN1A PRELID1 CENPV YBX3 MCUB MT-ND1 RARRES2 GJA1 TPI1 CNN2 APRT CDCA5 NDUFAF8 TYMS HELLS TCF7L2 FABP7 ACAT2 TK1 BSG RANBP1 ENO1 TPBG IKBIP UQCC2 BCAT1 TRIAP1 SFRP2 SCD COL4A6 POLD2 H4C3 HMGA1 LSM4 SPARC BAX EI24 CKS1B HSPE1 PGP ID1 PRDX4 CNTNAP2 DDB2 UBE2S CENPK ZIC1 MRPL11 MIF PRXL2A ID3 DHFR

Column: mmc5.xlsx-Markers_list-cluster_03; mmc5.xlsx-markers_cluster03-Unnamed_0
Caption: defined by identifying DEGs in each cluster with combined p values less than 0.05 (**Table S4**)  Table S4. Cluster markers
Genes (38): GLI3 RPS17 RPS18 CDT1 PIF1 FRZB RPS8 FOXG1 RPS6 RPL9 RPS12 H4C3 RPS16 LHX2 MEIS2 DLK1 SFRP1 RPL32 RPL3 RPL13 RPL5 PLP1 RPL10A RPL29 MT-CYB RPS2 RACK1 HES4 RPL7A RPL18A RPS14 SLC25A37 RPL36A RPL39 RPS3 RPS23 SHISA2 RPL34

Column: mmc5.xlsx-Markers_list-cluster_04
Caption: defined by identifying DEGs in each cluster with combined p values less than 0.05 (**Table S4**)  Table S4. Cluster markers
Genes (88): SGO1 MCM10 MKI67 SMC4 NUSAP1 G2E3 TOP2A UBE2C MXD3 CKAP2L DLGAP5 PIMREG ARL6IP1 HJURP CKS2 CLSPN KPNA2 TROAP LBR DEPDC1 CDCA8 UHRF1 MIS18BP1 CENPA PRC1 HMGB2 CCNA2 CCNB1 AURKB CDC20 C21orf58 GTSE1 SGO2 CENPE CDCA7 SFRP1 AURKA DHFR RACGAP1 RRM2 MZT1 UBE2S BIRC5 HELLS DTYMK PRSS23 XRCC2 PIF1 SFRP2 QKI BUB3 ZWINT PALLD NUF2 NTRK2 CALM1 PLP1 KIFC1 HP1BP3 GPSM2 TUBB4B NUCKS1 NR2F1 HES1 CCNB2 H2AX RNF26 SOX3 TPX2 CENPF NEK2 CKS1B KNSTRN PTTG1 LMAN1 CDKN3 PAX6 CDCA3 ASPM UNG RHNO1 PSRC1 PLK1 CDH7 CKAP2 DUT TMEM47 KIF20B

Column: mmc5.xlsx-Markers_list-cluster_05; mmc5.xlsx-markers_cluster05-Unnamed_0
Caption: defined by identifying DEGs in each cluster with combined p values less than 0.05 (**Table S4**)  Table S4. Cluster markers
Genes (59): SFRP2 CENPK ARHGAP11B EFNA5 PCLAF CDCA4 CBX5 AURKB RAD51AP1 FOXM1 H1-2 SPC25 RMI2 FEN1 H4C3 RANBP1 HNRNPH1 C21orf58 TMEM106C FBXO5 CDCA3 POLR2J3 HELLS CENPM DEK CHP1 H2AC20 WSB1 SIX3 HMGB2 SPC24 H1-5 RNPS1 SMC4 DHFR CDK4 KIFC1 ASF1B H1-4 NR2F1 TYMS H2AX MKI67 HMGN2 HES4 SIVA1 FANCD2 SFRP1 ZWINT MSI1 UBE2T NUSAP1 CDCA5 ORC6 SET PTPRS MYBL2 PPP3CA H1-3

Column: mmc5.xlsx-Markers_list-cluster_06; mmc5.xlsx-markers_cluster06-Unnamed_0
Caption: defined by identifying DEGs in each cluster with combined p values less than 0.05 (**Table S4**)  Table S4. Cluster markers
Genes (52): TCF7L2 ABCA5 WSB1 IGBP1 SFRP1 CLU DDOST PLP1 VIM WLS NR2F2 PSAP VCAM1 VPS37B ARL4A PTX3 MSI2 SALL4 PALLD ZFP36L1 SOX3 PAX6 CDO1 EPS8 CCND2 EXTL2 FAM229B SFRP2 NR2F1 LMAN1 PNRC1 NPC2 PRSS23 LIX1 CDH2 CDH7 CALM1 TKT CA2 ZNF706 TSPAN5 CD99 NTRK2 WNT7B ATXN10 HSP90AB1 NR2E1 RGMA MACIR CELF2 FEZF1 GPC4

Column: mmc5.xlsx-Markers_list-cluster_07; mmc5.xlsx-markers_cluster07-Unnamed_0
Caption: defined by identifying DEGs in each cluster with combined p values less than 0.05 (**Table S4**)  Table S4. Cluster markers
Genes (112): SPP1 HNRNPA1 ARID5B SLC25A4 RPS27A SMIM14 SLC25A3 MEST LITAF CCT8 TFDP2 DLL1 SPSB4 PEG10 FLRT3 NOB1 OS9 EIF3H EIF3M ITM2B OXA1L HIGD2A ETV1 MXD4 SUPT4H1 CAMLG FOXA2 MDK TUT4 SLC25A6 FBLN1 MRPL45 DCX PFDN5 TCEAL8 RPS11 BTG1 CIRBP KAT7 SOX4 SOHLH2 HSP90AB1 NKX2-1 TSC22D1 PSME1 UFC1 RPS27 CAPN6 RBM3 NKX2-8 LDLRAD3 CLIC1 EIF2A SH3BGRL HEY1 TMTC2 EIF3E ASCL1 BMP7 PCDH19 IGDCC3 EIF3L CNPY2 DIO3 UQCRB KIZ NPM1 SSBP2 PLP1 EIF3F PON2 UBXN1 IGBP1 TIMP1 NACA PNRC1 EIF3D ERGIC3 RPL10 CDKN1C FGFBP3 TBCA CCND2 NOP53 EIF2S3 NONO EEF1A1 RFX4 TXNIP EEF2 RPL5 EIF4B FUNDC2 MBIP MAGED1 SCP2 ABRACL HES6 ISG15 LGR4 RACK1 NKX2-2 N4BP2L2 KLF3 IGFBP5 ADA BAZ2B GNG2 TLE5 OLIG2 GADD45G PTCH1

Column: mmc5.xlsx-Markers_list-cluster_08
Caption: defined by identifying DEGs in each cluster with combined p values less than 0.05 (**Table S4**)  Table S4. Cluster markers
Genes (748): CARD19 CCDC112 PGM2L1 UBXN1 INSM2 SSBP3 AKR1C1 TCF4 NRP2 ATP6V1F JAG1 PPP1R1A CELF4 HAGH PABPN1 ZFHX4 LINGO1 TRAPPC6B PLXNA2 TMEM59 BASP1 CHD7 RBFOX2 SARAF MAPK6 UCHL1 TMSB4X GJD2 IGSF8 GABARAPL1 ADGRG1 NOVA1 PPP1R14C ARL8A CDK5R1 SLIT1 APC2 CEP170 DCTN1 TMOD2 RTL8C CPLX2 ZNF385D BTF3L4 CHST12 ARMH4 PRDX1 PNRC1 MLLT11 MARCKSL1 DMRTA1 YWHAZ NEUROD1 AFF4 DNAJC12 FKBP1A AKAP6 C14orf132 KLHDC8A CSNK1E EIF4A1 GPM6A FOXP2 ZHX1 ATP6V0A1 EIF4A2 PHYHIPL EVL RHOU LBH PBX1 ZFP90 NEUROD4 CDC42EP2 TLCD3B ARL6IP5 MYO1B SCAMP5 MPP3 NDRG4 MRPL44 FZD3 TRMT9B ARID4A MAP1LC3B MIDN CMC1 MAPKAPK2 MAPK8 CD200 PFDN4 DPYSL2 PAK2 ARK2C ROBO2 GPC2 MARCKS SMARCAD1 DCX NUDT4 NAPA EIF1B CTNND2 SCG3 CITED2 RTN3 MTX2 RAB7A HDAC5 STMN4 C1orf53 SH3BGRL3 ACTR10 ISCA1 CYTH2 TTC9B JKAMP PODXL2 STXBP1 EBF1 CCNI NCKAP5 ATP6V1B2 SCG2 BARHL2 NECAP1 EBF3 LRCH4 LHX9 SVBP NREP OLFM1 BLCAP TTC3 RNF11 RCN2 RPAIN VPS28 NPDC1 PLPPR2 ARHGEF26 C1orf122 CBFA2T2 FAM32A APLP1 ATXN7L3B PARP6 LHX1 MTCL1 OXR1 TMEM198 DRAXIN RND2 SDCCAG8 TLE1 GTF2I ITFG1 PNMA1 NLRP1 DDX5 CD24 MAPT ZNF608 STARD3NL STMN1 NAP1L5 PLD3 KDM5B DCC POLB AGPAT1 ACTG1 MYEF2 OS9 BRSK1 IVNS1ABP CORO1C ARSD RUFY3 TUBB2A MAB21L2 GFRA1 CALCOCO1 LNPK SLCO5A1 DHX36 PKIA HPCA APBA2 CERS6 CAMK2N1 HES6 BAZ2B SSTR2 GRAMD1A BRD3OS ATP6V1E1 TCP10L ONECUT3 TMEM158 ACAP3 SMIM18 RIC3 UBE2L6 MYO10 NRXN1 SOX11 CCDC92 MTMR9 TACC2 PCDH17 SBK1 SNCG ARL4D SCRT2 TPPP3 ZDHHC9 DPYSL5 CHODL NDUFA9 DLL1 GNG2 DIPK2A FYTTD1 OCIAD1 PRKX CDC42EP3 EYA2 ATP6V0B DNER STMN3 SNRNP27 CDKN1C ITGB1 MAPRE3 AUTS2 TP53BP1 SAMD5 SETBP1 CPEB4 GRM2 CELF5 NEDD4L MGST2 DYRK1B OPTN RALGDS WDR47 IER2 SECISBP2 TRAF4 ELOVL4 CRIP2 MAP6 DLG4 H2AC6 NOL4L CBR4 TSPAN13 SPON2 DLGAP4 EIF1 DTD1 SCOC ATP6V0E2 LOXL1 DST SEMA6D MFNG MAB21L1 PARM1 COX7A2 NICOL1 POLR2K DUSP1 PHC2 NALF1 FAM177A1 RGMB ZNF664 UBE2D1 DUOX1 MMGT1 SERINC3 PEG10 CREG2 PIGP ONECUT2 PRSS23 TRIM2 ADCYAP1 NACAD FAM110A B3GALT2 SMARCA4 STMN2 SAT2 NPTX2 SELENOK GADD45G ACSL4 CADM3 KAT6B FSCN1 NUMBL MAP1A RND3 TSNAX ZNF428 TMSB10 DYNC1I2 SNAP25 MAPRE2 THBS3 NDFIP1 EPB41L4A YIPF3 DYNC1LI2 SCN3A ZBTB20 CMIP CLIP3 PLK3 HDAC2 LHX5 KDM6B FXYD7 DYNC1H1 SRGAP1 POU3F2 DNAJB6 CKB SYT11 KIF1A H3-3B PTPRG AP5M1 EXOC7 TANK DPYSL4 PNPLA8 AGO1 RAB6A TRH SMDT1 MAP4K4 RAB3D CBLB VXN FNDC5 RBPJ CLTB EPS8L1 PTS TERF2IP RBP1 ACTL6B TRIM13 ATCAY SRP14 MORF4L2 TOMM20 DUSP4 EPB41 SNX4 IFRD1 FRMD4B EFR3B TBCB NDUFS2 PRKAR1A RGS16 PIK3R3 NKIRAS2 TBCA H2BC21 BTG2 CADPS VDAC2 NEFM GREM2 PGAP1 MOB4 KLC1 NSG1 TCEAL7 CRMP1 PLPPR3 INSM1 MDGA1 CACNA2D1 ACHE DYNLRB1 TIMP2 ETNK1 SCRT1 SEC11C IGFBPL1 MRPS11 PPP1R18 MAP2 BRSK2 NCAN DDA1 CCDC167 KLHL24 LEMD1 RAB5B MAPK8IP1 TCAF1 MAP1B MTURN PAK5 SATB1 NDUFA5 EBF2 CXXC5 REEP5 NSG2 ACLY AP1S2 CIAO2B NEUROG2 ACTR1A CCSAP SERPINI1 PTMS RAB1A ATP6V1G1 BEX2 DSTN DYNC1LI1 SRRM3 EFNA3 TXN TP53INP2 CCDC90B MICAL1 RB1CC1 SERINC1 PCBP4 INAFM1 KDM1A NKAIN3 RUNX1T1 GNAS NFASC BCL7A GAP43 RTN1 INA SGCB FEZF1 ZSCAN9 KIDINS220 ABCA1 TRIB2 PCGF3 ANK2 GDAP1L1 LCOR ELAVL2 SYT1 MINDY2 FNBP1L THSD7A DBNDD1 JAKMIP2 ACTC1 GNG3 DYNLT1 RTN4 KMT2E SOX4 ATP1B1 SHF DENND1B PBRM1 CADM1 ARHGEF9 CEP15 NDUFB8 GADD45A POU2F2 ENO2 LZTS1 LRRC4C KLF7 OSBPL8 MXI1 PPP2R5B CDIPT MOSPD1 DBN1 PCMT1 SUPT4H1 GET1 CHN2 ABRACL EDIL3 SPSB4 KIF5C RASD1 TTLL7 ANK3 NAPB SMIM14 CAMKV PDE2A ST18 RSBN1 DPYSL3 PLXNA1 VSTM2B GSK3B TUBA1A RAB10 LRRN1 BEND5 TFAP2A ZKSCAN1 SLU7 NUAK1 LTAP1 L1CAM NKAIN4 ZFTA CHD4 CHRNA3 PAK1 TRABD2A LRCH2 TUBB2B ST7 ACTB ANKRD39 COTL1 ROBO3 MYCL ATP6V1A YPEL5 SYP NECAB3 VAT1 PCSK1N EXOC5 GRINA PRRT2 ATL1 OAZ1 SYNE2 CERK SNN SYT4 GLRX GDF11 TMEM169 BSDC1 SEMA6A GSE1 PBX3 TSC22D3 CLVS1 SPHK2 AK1 VAMP2 SINHCAF YPEL1 KGD4 WBP2 BTBD17 PSTPIP1 RAB6B CNST SORBS2 FRRS1L KIF5A MTF2 SRRM4 ATP5F1B ZCCHC17 ZC2HC1A LHX2 MEX3A PHLDA1 SNAPC3 TBPL1 IGDCC3 FAM241B CCNG2 MTMR4 UQCRB TBR1 C12orf76 LMBR1L ADGRL3 PHF21B NHLH2 ELAVL3 BCL2L1 NEFL VEZT ANKS1B RTN2 CHGA SLC17A6 RCOR2 SRGAP3 TMEM35A GDI1 MAGI1 FAM89B AFDN RUNDC3A GLUL BRD3 RHBDL3 NGFR MMADHC NRN1 CHMP1B SPINK5 COX17 CFL1 KIF3C TMEM132A KIF19 CHST8 GABARAPL2 LRRC49 SPATC1L MEIS3 CFAP298 TULP4 FMNL2 TMEM178A SESN3 ZBTB16 UBE2E3 MUC3A GMIP ARMCX3 KLHL35 MIB1 TRIM36 TP53I11 DOK5 FMN2 NOVA2 OGA UBA1 SLC22A17 CHMP5 PRMT8 SYT5 PSD3 PCSK2 FANCF PPP1R15A LEPROTL1 CLASP2 AKAP9 HERC1 RCAN2 SESTD1 CELF3 CSRNP3 PLPPR1 NEUROG1 MAP1LC3A TAGLN3 TUBB4A SLC44A3 FRYL BTG1 CRIPT DLL3 ZFAND5 ENC1 GRB2 SCARB2 CNRIP1 CHN1 YWHAG HOMER3 DNAJB9 CXADR NRCAM DCLK1 ELAVL4 TIMM50 CRABP1 BEX1 NHLH1 AKIRIN2 HTATSF1 CPE SIRT2 CNTN2 DCTN2 TPD52 STMP1 VSX1 RIOK3 BHLHE22 SCG5 TMEM176A KALRN MAML3 MCTS1 PIP4P2 SEZ6L2 FJX1 LIMD2 RPS6KA2 RAB2A TSG101 RBM3 NCALD ATP6V1G2 TMTC4 GDAP1 HID1 PSMD14 JPT1 EIF4G2 RAB3A MAPK10 PCMTD1 BEX4 LRRN3 GSTA4 BAALC CEND1 NAV1 HIP1R SNRPN RNF24 NCOA1 FGD4 ATP1A3 FOXJ1 DAAM1 NCAM1 ATAT1 TBCC PAK3 LSAMP

Column: mmc5.xlsx-Markers_list-cluster_09; mmc5.xlsx-markers_cluster09-Unnamed_0
Caption: defined by identifying DEGs in each cluster with combined p values less than 0.05 (**Table S4**)  Table S4. Cluster markers
Genes (206): AXIN2 TUBA1C ZFHX4 HIPK2 RSPO3 CLYBL SPARC TPM1 PERP LRATD2 MGST1 DNAJC15 KLHDC8B ERG28 CITED2 PAM CIMAP3 WASF1 LSR IFI6 FGF19 PDIA3 TPBG BMP4 LYPD1 MRPS6 BEX3 FN1 PAX3 APP BSG CA14 VAT1L BARHL2 G6PC3 UNC119 QPRT KDM5B AP2M1 DDAH2 WNT3 LGALS1 MSMO1 COL4A6 VKORC1 EBP CPE DPCD MFAP2 PRTG PSAP WDFY2 FBN2 TGIF1 TMED9 CDH6 ALKBH7 CREG1 SDC2 RSPO1 SP5 BARHL1 ZIC4 WLS DAP MYL6 NREP WNT2B TSPAN6 DNALI1 CXCR4 SPRY1 KRT8 BEX2 HSPB1 CCNG2 FTL TM7SF2 CNTNAP2 GNG12 DHCR7 CTNNBIP1 TNIK P4HB APCDD1 GPX3 DGCR6L FAM229B HSP90B1 CENPW COL9A1 CALR PRXL2A FSCN1 PCDH9 CA11 NPM3 ID3 SDK2 CXCL14 PNPLA3 IFITM3 DOK5 ATP2B1 CETN2 DSTN JAG1 NDUFS8 PKM LMX1A DECR1 APOE ATP5IF1 SQLE OTX1 H3-3B KTN1 NRN1 SLIT2 BMP7 ALPL ID2 FLRT3 GSTP1 NHS CYYR1 CDK6 GNG11 SPINT2 ATF3 TAFA4 ZIC1 EPHA7 POLR2L EFNB3 GULP1 FREM1 CCDC80 GJA1 SLC25A39 CACHD1 PSAT1 PRDX6 ID1 BCAR3 FGF8 TMEM205 APLP2 FHL1 EHBP1 RCN1 SERPINH1 PTN BAMBI DYNLL1 COL4A5 PABPN1 PDIA6 CFAP77 NTNG1 CD82 HMGN3 ZIC3 TRPM3 PFN2 NLRP1 PLTP EMC2 MANF PLEKHA5 WNT4 TLE4 HEG1 TMEM134 NMU PDLIM7 WFIKKN1 MLF1 CD59 PGRMC1 GRINA PRMT2 OTX2 FZD1 COLEC12 ZNF521 IQCK CDH2 MT-ATP6 RASGRP2 TMEM88 ROGDI CCDC160 CXADR OCIAD2 CSRP2 UBE2E2 TMEM256 SERPINE2 IFITM2 ZIC2 UBE3D AKAP9 RSPO2 COL9A2 TUBB2A
